Paper: PMC11684051 (part 3 of 3)
Source: Rummagene, which extracts columns of genes from supplementary tables. Genes are given as human symbols even where the study used another organism, and not in the table's order.

Column: 13098_2024_1555_MOESM17_ESM.xlsx-Sheet1-GENE
Genes (915): DHX58 EGR2 ZSCAN29 ARTN ZSCAN23 C1QTNF6 ESRP2 FGF21 ABHD17C ARMC2 BRAP SESN1 NPRL2 AKAP6 SCGN THAP11 KBTBD4 FGFR1 PHF1 MPL TMEM71 SPI1 TCTA SMDT1 TMEM115 NMB ANKRD44 RBM17 ZER1 GLYCTK ATP6V0D1 B3GLCT ACD FANCA CD226 C2orf69 GLB1L2 RERE HECTD4 TBKBP1 TSHR POLR3H CD3D CACNB2 C1orf54 SLC26A6 FTCDNL1 CHRNA5 ESAM H2AC7 USP34 PPP2R3A ZMAT5 PPP4C ANKRD63 IGSF6 TMEM50B TLR9 ALAS1 GIT2 RAB27B GDPD3 PCLO IP6K2 PDIA3 TGFB2 SUGP1 UQCC5 KDM4A MRPS30 H2AC11 CNTN4 ABCB9 INSRR TRMO BTN3A3 SPCS1 MMEL1 CRYZL1 MFAP4 CNNM2 RTKN2 VPS9D1 TBX6 NCBP1 GPR18 PKN3 BSN SPATA2L LETM2 NUP160 JUND BTN3A2 NOD2 FHIT CARMIL1 DDX6 SNU13 ZNF408 CREB3L1 SERINC4 BCL11B DDHD2 SND1 ATP2A2 CTNND1 CD44 CRHR1 GFOD2 ISL2 H2BC5 GRIN2A FEM1A PRUNE1 MMP16 DESI1 SATB2 HIPK1 MARCHF7 CEP128 HSD11B2 CYRIB ALPK3 CHMP1A B9D1 CSMD1 PPTC7 CACNA1I MANBA PCDHA7 ARHGAP44 ACTR5 SLC45A1 H2BC4 MSRA PDE4A RPS13 TYR POGLUT1 INHBE COP1 COA8 DDX59 CCDC63 GPR25 LCAT SNRPC DZIP3 CTTNBP2 SNX8 AKT3 C16orf86 ASPHD1 EGR1 H2BC11 CAPSL KAT2A CCDC71 H1-4 SLC22A7 GPN3 IHO1 PCDHAC1 PA2G4 CEP43 FEN1 SF3B1 PITPNM2 DGKI TMEM131 MTRFR H2BC15 KMT2A TWF2 F2 BCL2L12 HSPA9 TOB2 REEP2 LPP OR12D3 WDR6 PLCL1 MEF2C SLC9B1 ELMO1 DYNLT5 CISD2 CXXC5 MLH1 TRAIP NSF MTAP ITIH3 TUSC2 ILRUN H1-6 H2AC13 DPEP1 H4C3 HAX1 NUCB2 CIP2A UBA7 ZC3H10 CELF1 VSIG2 FKBP2 PHETA2 TUBGCP4 SLC17A3 COQ10B H3C4 PCDHA9 GPR183 CARMIL2 MACIR SLCO6A1 SLC1A2 MYL2 ST3GAL3 HSPE1 PHF20L1 BRD7 PLEKHG4 BORCS7 CD28 ANAPC7 SNX29 H2BC12 OR2B2 HIPK2 PTPMT1 SRPK2 PRXL2B WDR82 PLPP5 IKZF4 TG IMMP2L ELL3 TTC34 SLC7A6OS SULT1A2 NF2 ZNF652 AREL1 C1orf122 ARL5B ADM5 GPR137 PCDHA1 KCNK4 FGD2 CUL3 RANGAP1 INKA1 TKT INO80E DENND1B CDC20 TBC1D5 ATP5MG ZNF391 CKB TSTD2 ATPAF2 CIMIP7 ICOS ZCCHC7 H1-1 IL21 SEMA3F GABBR1 SFMBT1 LEMD2 LY6H LTBP3 PHRF1 GSDME PCDHA13 HVCN1 AHI1 HSPD1 ETF1 GPM6A IMPDH2 SCYL1 ACTR1B PRRG2 CUTA SPOUT1 PRKD1 CCR8 CEP57L1 CDHR5 CDK2 CSDC2 ENDOG TP53BP1 NKX2-3 KPNB1 PSMD6 ZSCAN9 PPIP5K1 VPS29 TLCD3B PPP1R13B NDFIP2 OR2J1 TAGLN NAGA NKAPL GGPS1 MTF1 SNAP91 RPH3A ZEB2 STAT4 MAD1L1 OSBPL7 ANKS1A RPL6 SEC11A OR2B6 BLTP3A UQCC2 NDUFA6 PFDN6 PRKCD ARID5B SLC12A4 SCAF1 UBAC2 HMGN4 UBE2D3 CDHR4 CKAP5 ZNF165 RANBP10 TRIM27 PSMA4 SEMA3G PRPF3 TRNAU1AP ZKSCAN3 ADAMTSL3 NAA25 PGBD1 PLCB3 AP3B2 HEMGN MTCH2 BAZ2B MAIP1 SORCS3 APH1A ABT1 H2BC13 TBC1D15 ARPC3 SNX19 BOLL CPEB1 ATXN7 MRM2 BDNF IL7R PAFAH1B2 KCTD13 ERBB4 NKX2-2 ANP32E NICN1 UBASH3A ZAP70 PTPN11 PSMB10 PTGIS CACNA1C OGFOD2 LRRFIP2 NTRK1 WNT3 PSMB7 FOXP1 TRANK1 MFAP1 PLEKHM1 MEI1 TFAP2B CYP17A1 CLP1 NEURL4 SPPL2C ASTN2 PLIN3 CALN1 RAB20 MYO15A HAVCR2 RASSF7 GLTP POP7 VAV3 NSUN6 RAD9B CHRNA3 KLF7 SEPTIN3 FURIN STAT5B HFE PBRM1 CX3CR1 PTPN22 ITPR3 H1-2 EPN2 FADS2 EXT1 NUPR1 MYH15 GPX5 RNF123 SDCCAG8 ZDHHC5 ITK PDE8B TRPV4 H4C8 PCDHA6 RAD51B NRDC APOA1 SPRY2 RAVER2 GATAD2A NEK6 CDH8 RASIP1 ARL6IP4 CDK10 SPATA33 KLC1 SCAPER FAM180B RETNLB PRKAR2A SGIP1 CLEC2D STAT6 TULP1 GNAT1 MARS2 TCTN1 STAT1 POM121L2 TSSK6 RPS6KA4 MYRF RBM6 ANXA9 PPM1M BAG4 H3C12 IREB2 ZNF311 NT5C2 SHMT2 PCDHA3 GALNT10 CENPT TPO GIGYF2 DLX2 CLU ARL3 ZNF322 MED7 SLCO4C1 NCKIPSD ZFYVE21 MED19 ACAD10 STIMATE-MUSTN1 EDC4 PRDX5 PSKH1 KCNG2 PCDHA4 TAOK2 ACO2 FADS1 CIART DNAJC28 STAB1 HCN1 TMEM89 TM6SF2 TCF4 DALRD3 PRMT1 ITSN1 GLT8D1 PCSK7 DNAJC19 PLGRKT BACH2 SNORC NRBP2 USP19 MSL2 C12orf42 MAN2A1 MYBPC3 ZSCAN31 PACSIN3 TBX21 GLS PCDHA2 PLA2G15 DPEP2 GIGYF1 PCDHA10 TAF11 NAB1 CPT1C ZDHHC12 BLTP1 FAM216A STIMATE AMBRA1 UNK DDX28 GALK1 PPP1R16B FIMP1 STAG1 QARS1 FOXP2 CHADL GARIN3 LY75 THOC5 KLF12 PRCC HAPLN4 BANK1 BAG5 MAPDA INSR PCDHA8 CSTPP1 HDGF FUT1 ZNF318 DPEP3 TNFRSF13C TOM1L2 PLCL2 ZDHHC1 CILP2 CRIP3 PCDHA5 MPHOSPH9 RILPL2 SLC17A1 FKBP5 CABP7 AP4B1 TRMT112 ITIH4 MAP1A LY75-CD302 IQCN DCLRE1B ANP32B RFTN2 SUOX H2AC6 LPAR2 ARHGAP1 ZSWIM6 H4C11 FHL3 THOC7 ARFGAP2 CENPM PCDHA12 B3GAT1 RAI1 MAPT IZUMO1 RHOA LRFN5 PDE10A ATXN2 YLPM1 ERBB3 VWC2L PMM1 IL2 ALMS1 PHETA1 CAMKV PCDHA11 AUH OPCML CLCN3 STAT5A TICAM1 COX5B ZDHHC2 CYB561D2 CTRL B4GALT2 NDUFS3 USP4 YPEL3 ZNF365 SLC17A2 SIDT2 H1-3 IGSF9B TCHP KLRB1 XRCC6 CCDC134 RASGRP1 MARK3 ITGB3 LSM1 LSAMP EPM2AIP1 C1QTNF4 SLC32A1 FXR1 COL19A1 HARBI1 NFATC3 YPEL4 PRKG1 C12orf76 LPCAT4 LRP4 NUTF2 CD69 BTN2A2 TAPBP ACAP1 CYP2D6 BTN1A1 TYW5 RNASET2 RPS17 OLFML3 ATG13 INPP5B POU5F2 SLC17A4 CHRNB4 SH2D2A AKR7A2 SGF29 GRM5 WBP2NL IPO13 CELSR3 GNL3 METTL9 TMOD1 DUS2 LRRC36 YRDC SBNO1 ZKSCAN8 BTN2A1 SLC66A2 FAHD2B NUDT1 VPS45 ZNF281 CHRM4 MANEAL NEGR1 DRG2 THADA MINDY1 NPEPPS DLST PMEL MED8 DONSON TMEM161B DAG1 BAK1 PRKD3 SLC6A9 CAMSAP2 IFNGR2 CD302 MUSTN1 PHF5A FOXE1 UCN2 BRINP2 ZSCAN16 SIK3 RAC2 TCF20 CDK2AP1 SH2B3 BTBD18 PARD6A IP6K1 KMT5A HYAL1 NFATC1 PHF7 TRIM8 NKX2-4 HSPE1-MOB4 ZBTB22 SYNGAP1 KANSL1 PTPN2 HORMAD2 DLX1 PAX5 ITIH1 TRMT61A PTPRF AS3MT YJEFN3 BHLHE40 DPH2 CA14 MAGI3 RSBN1 SPIRE2 NRN1L CCDC88B MAPK7 SCML4 PBX4 ZNF276 BAD NRGN SLC7A6 AGO2 TEF NIPSNAP1 UBE4A TIMP4 KYAT1 NSD3 ADAD1 CRB1 KCNB1 NAB2 PRSS16 VEGFB OR5V1 ANKK1 DCC TGM7 TSNAXIP1 XPA PPP1CC NOSIP DAGLA IFT81 ZSCAN12 PSMC3 PLEKHO1 STH CD40 NT5DC2 MAMSTR SPATS2L DOC2A IRF3 TRAFD1 RPRD2 MDK RBM26 TMEM116 MSANTD2 DGKZ RRAS MAPK3 FANCL AMIGO3 P4HTM ERP29 CTLA4 SLC39A13 AGBL2 TPPP3 C3orf62 TSNARE1 HYKK RAB2A CACNA1S MTMR3 DPYD INAVA AGRP ACVR1B DRD2 LAMB2 ELOVL1 CAPZB RPS6KL1 TRIM38 BTN3A1 MLN NEK4 RGL2 AMT FCF1 FUT2 LRRC4 IP6K3 TRIM14 SREBF1 PLEKHA1 PHTF1 GMIP KMT2E HYPK TMEM106B MOB4 PLCB2 RIPOR1 IL2RA CCR6 ZNF184 GMPPB SERF2 ANKRD36 RAB5C SZT2 PRR12 IRF7 GRM3 ALDH2 JAK1 TMEM219 ARID4B SELENOH DRC3 PCCB SLC9B2 ASCC2 ARHGAP27 HIRIP3 PHLDB1 VRK2 DAXX ENKD1 CD247 ZC3H7B STAT3 PROX2 MAU2 TTC12 NCAN XRN2 ANKRD13A ZBTB9 IL2RB SLC25A20 ZKSCAN4 GHDC ZNF536 SPATA13 TLR3 BCL2L15 ESRRA KCNJ13 QRICH1 ALDOA ARIH2 CCDC24 SON RAB5B XRCC3 KLHDC8B GART NGEF TMX2 TARS2 TBC1D13 ZNF592 TIMMDC1 TIE1 PPP1R14B ZSCAN2 PIK3R5 WDR73 NDUFA13 SREBF2 TMEM258 NR3C1 MAPKAPK5 TCF7 H1-5 CUX2 HYI GID4 KCTD19 FES PIK3C2A

Column: 13098_2024_1555_MOESM17_ESM.xlsx-Sheet1-symbol
Genes (936): CD69 TLR3 H2AC11 IRF7 DZIP3 ZSWIM6 EDC4 TCTN1 PSMA4 BCL11B LRRC4 PAFAH1B2 LY6H NIPSNAP1 BAZ2B MED19 NSUN6 LRP4 HAPLN4 ZKSCAN4 BLTP1 TGM7 YLPM1 VPS45 PRKG1 BAG4 RBM17 NAA25 DONSON BTN3A1 VSIG2 PCDHA6 H4C3 CHRNA5 LAMB2 NAB2 ITIH3 ZER1 WDR6 LETM2 CHRNA3 TAOK2 H3C11 FOXE1 ZNF184 ATP5MG BTN3A2 ZSCAN12 LRFN5 DUS2 TCTA GIGYF1 CDH8 OR5V1 ARHGAP44 CDK10 POM121L2 RGL2 FXR1 PLCB3 IL7R ZNF365 SLC17A2 C12orf42 SLC7A6OS DAGLA NRBP2 FGFR1 TRMO RPS17 DPEP3 AHI1 PCSK7 JAK1 CDK2AP1 TUSC2 NKAPL PBRM1 PSMD6 PPIP5K1 ZSCAN9 ESAM PCCB ARFGAP2 ZNF322 PPP1CC FEM1A MTMR3 STAT6 TMEM131 MANBA SIDT2 SGF29 APOA1 AMT AKT3 VPS29 B4GALT2 RAI1 TM6SF2 SLC25A20 PRKD1 CARMIL1 GHDC RAVER2 PLGRKT TRIM27 BTN1A1 MYRF AGRP SYNGAP1 NRGN ZSCAN29 ARPC3 IL2RB SLCO6A1 CPT1C RNF123 CCDC39 ANP32B SCYL1 PPM1M NCBP1 SCAPER SNX8 DGKZ CCR6 MRM2 AREL1 ZNF276 USP34 EXT1 CNNM2 TRMT61A CCR8 SPRY2 CLEC2D ACTR1B NAGA BTN2A1 IQCN TBC1D5 DRC3 ACO2 RASSF7 ERP29 INAVA DDX59 PTPMT1 GPN3 MARS2 GRM5 CIART INHBE ZSCAN31 MAPKAPK5 NFATC3 PTPN2 NAB1 KMT2A RRAS SLC32A1 HYKK PAX5 MFAP1 KYAT1 OR12D3 AGBL2 HSPB9 ICOS ZFYVE21 SCML4 ARTN ZNF652 MAU2 IPO13 SNAP91 PIK3R5 GRIN2A RPS6KA4 RFTN2 ITGB3 TSTD2 IRF3 CENPM C16orf86 CISD2 MINDY1 PPP4C XRCC6 H2BC12 ALMS1 GSDME TSSK6 PTPRF PRKAR2A H3C8 IP6K1 VWC2L MFAP4 ANP32E CPEB1 CCDC71 MLH1 GPM6A IL2 C1QTNF4 PMEL LPAR2 BCL2L15 CHMP1A STH CLCN3 SORCS3 TAGLN TRANK1 HCN1 GGPS1 H4C5 TBX21 CSMD1 ZDHHC5 SND1 UBE2D3 C2orf69 CCDC134 TAF11 CDHR5 PACSIN3 PHTF1 H1-4 STAT1 BANK1 NUTF2 RPL6 AP4B1 MED8 MAN2A1 MAPK3 RBM6 THOC5 HAVCR2 THADA ST3GAL3 PLCB2 B9D1 TMEM258 STAT5A GIGYF2 POGLUT1 VEGFB TRPV4 ATXN7 OR2B6 NEK4 COP1 AKAP6 MSANTD2 WDR73 NDFIP2 HDGF TUBGCP4 PCDHA9 DAXX MAGI3 ATP2A2 H2AC6 SIK3 MTCH2 CACNB2 MANEAL RIPOR1 POLR3H HECTD4 NRN1L TBKBP1 LTBP3 PCDHA13 CD3D ZNF408 YPEL4 H1-1 CEP57L1 METTL9 PTPN11 CHRM4 BTN3A3 TBC1D13 OLFML3 CDK2 CDC20 DALRD3 CCDC24 PKN3 XRN2 FEN1 MAD1L1 CUL3 DGKI SLC17A3 LRRC36 BAD ACAD10 CNTN4 HSPE1 HAX1 FES ERBB4 SESN1 PCDHA3 ARHGAP27 ADM5 H4C12 INSRR MARK3 ANAPC7 KBTBD4 PRR12 SPATA13 UBAC2 GALNT10 SON PHF20L1 ZSCAN2 RSBN1 BDNF SH2B3 TMEM116 BRINP2 SEMA3G SREBF2 H1-6 PRPF3 EPM2AIP1 ARMC2 CAPSL TIMMDC1 NUCB2 H2BC3 PDIA3 RAD51B H2AC17 PHRF1 NICN1 GPR137 TIE1 ZNF311 IFNGR2 TRAIP IHO1 CENPT CCDC63 SERINC4 TMEM89 STAT4 SNX19 NOSIP CYP17A1 RPS13 YPEL3 ZNF318 USP19 HSPE1-MOB4 ZNF391 HFE GART HEMGN FUT2 SUOX GPR18 ETF1 PBX4 MAMSTR DLST C1orf54 RBM26 BHLHE40 SLC17A1 KAT2A SRPK2 FIMP1 H3C3 FOXP2 ILRUN SEMA3F VPS9D1 ZNF536 NMB H3C12 GLT8D1 SLC9B2 H4C13 KLHDC8B LY75 C1orf122 ENKD1 ABHD17C SELENOH ISL2 FHIT MAP1A NPEPPS WBP2NL ITK HYAL1 NGEF MYH15 HIPK1 MSRA FGD2 MOB4 TRAFD1 GABBR1 NKX2-2 NCKIPSD UQCC5 CREB3L1 USP4 KCTD13 ENDOG RASIP1 NOD2 RNASET2 CYRIB SLC66A2 VAV3 CKB PGBD1 BCL2L12 ERBB3 SPOUT1 ITIH1 COL19A1 CLU TRNAU1AP CARMIL2 RERE SDCCAG8 NUP160 HVCN1 SPATA33 MYO15A P4HTM BTN2A2 GMIP RPRD2 IMPDH2 NEURL4 ELMO1 PCDHA4 SLC9B1 CA14 MACIR PRDX5 H3C1 SLC7A6 POU5F2 DDX28 RAB2A ACD PCDHA7 FADS1 HYI LPCAT4 H3C2 NSF KPNB1 DYNLT5 CSTPP1 KLF7 PTGIS MAPK7 SLC12A4 NDUFA13 TICAM1 SF3B1 NT5DC2 SLC26A6 CD247 ZEB2 PLCL1 ARIH2 H2BC11 SERF2 NKX2-3 PRSS16 SLC17A4 TSNAXIP1 THAP11 TMEM50B AS3MT PDE8B MED7 HIPK2 HIRIP3 CCDC88B DPH2 IFT81 CRHR1 SH2D2A CALN1 JUND H2AC4 PHF1 H2BC14 HSD11B2 COX5B ANKRD13A INO80E PTPN22 SLC22A7 CD302 H2AC15 PCDHAC1 ADAD1 BTBD18 STAT5B TRIM8 PCDHA5 APH1A CELF1 NCAN TWF2 H4C9 B3GLCT RANGAP1 PLCL2 ACTR5 XRCC3 ZC3H7B SATB2 C3orf62 FANCL ALPK3 ARL6IP4 NKX2-4 ZSCAN23 MUSTN1 LCAT IGSF9B CXXC5 ESRP2 TIMP4 BRAP RAB27B UQCC2 QRICH1 TSHR TKT EPN2 CEP43 FUT1 OSBPL7 INPP5B CRB1 TLR9 CX3CR1 RASGRP1 COQ10B CSDC2 OGFOD2 GID4 KCNJ13 CIP2A DRD2 VRK2 AMBRA1 MMP16 H1-3 H4C11 ARL5B DESI1 RILPL2 ZCCHC7 DLX2 CTRL SHMT2 SBNO1 BSN IL2RA DHX58 AKR7A2 GIT2 NPRL2 YRDC ZAP70 C12orf76 MYL2 OPCML MPHOSPH9 STIMATE CKAP5 RAB20 CD40 HARBI1 H4C4 AUH NR3C1 DRG2 ADAMTSL3 SUGP1 CD226 SNRPC NUPR1 PDE10A CTNND1 INSR H2AC16 SNU13 PSKH1 PARD6A H1-2 CUTA PRXL2B DNAJC19 SCGN SCAF1 BAG5 PROX2 ITIH4 TMEM161B SLC45A1 H2BC15 GLB1L2 IMMP2L ZBTB22 LSAMP PRRG2 KLF12 PITPNM2 RANBP10 ZNF281 NDUFA6 TSNARE1 KLC1 ATG13 TMEM115 DPYD H2AC7 HYPK MYBPC3 TCF4 SLC39A13 H2AC14 STAT3 UCN2 DENND1B KANSL1 PHETA2 SLCO4C1 UBA7 DOC2A LPP CTTNBP2 SPATA2L SPIRE2 OR2J1 TCHP ZSCAN16 TULP1 ANKK1 TCF20 FCF1 DNAJC28 SPCS1 TRIM38 ZNF592 TP53BP1 KCNK4 TPPP3 TNFRSF13C BOLL ZDHHC1 TARS2 PHF7 HORMAD2 ESRRA TPO UBASH3A TAPBP TBC1D15 ASPHD1 CYB561D2 TTC12 ZDHHC12 SGIP1 GNL3 PHLDB1 RPH3A SZT2 GNAT1 SLC1A2 CACNA1I PRCC BORCS7 KCTD19 WNT3 IP6K3 H4C2 PA2G4 PLEKHA1 PRUNE1 GATAD2A TMEM106B FAHD2B CACNA1C LRRFIP2 PCDHA8 TOM1L2 MMEL1 PPP1R16B ARID5B PLEKHM1 IL21 ANKRD36 INKA1 MEF2C MTAP CILP2 SULT1A2 ALDH2 TMOD1 DPEP1 IREB2 POP7 PCDHA1 ANKRD44 XPA H2AC13 H2BC17 FOXP1 LEMD2 CUX2 FKBP5 CYP2D6 DCLRE1B GPR183 PRKCD AGO2 PSMB10 SNORC TMX2 KDM4A FAM180B PPP1R14B MLN BACH2 RPS6KL1 RAB5B KMT5A TYW5 UBE4A GALK1 PRKD3 CD28 AP3B2 ZKSCAN3 FTCDNL1 KCNG2 RETNLB FANCA TMEM219 KCNB1 OR2B2 CACNA1S TGFB2 STAB1 CRYZL1 CEP128 TOB2 BRD7 THOC7 PLIN3 CDHR4 ZKSCAN8 ELL3 ZNF165 NEGR1 ABCB9 ATPAF2 ALAS1 H2BC13 WDR82 PIK3C2A SPI1 PDE4A CRIP3 ZDHHC2 BLTP3A FURIN ZMAT5 GARIN3 NTRK1 RHOA GLS ZBTB9 GPX5 PCDHA10 HMGN4 MPL MSL2 ASCC2 REEP2 F2 FKBP2 NUDT1 CAMSAP2 CD44 PLA2G15 SMDT1 AMIGO3 PSMC3 PMM1 BAK1 LSM1 ABT1 ALDOA STAG1 CELSR3 SSTR3 CHADL MDK DPEP2 TTC34 EGR2 ZC3H10 IZUMO1 NF2 PLEKHO1 PCDHA12 GMPPB TRIM14 GDPD3 TG IP6K2 C1QTNF6 DAG1 MTRFR GLYCTK TFAP2B PPTC7 NEK6 PPP2R3A TRMT112 SLC6A9 IGSF6 STIMATE-MUSTN1 RAC2 H3C4 GPR25 ACAP1 FAM216A DLX1 GLTP UNK H3C10 FADS2 IKZF4 CAMKV FGF21 NT5C2 ITPR3 SFMBT1 PFDN6 CIMIP7 DDX6 H1-5 ANKS1A SPPL2C PCDHA11 ACVR1B EPPK1 PLPP5 PLEKHG4 LY75-CD302 H4C1 ARID4B PSMB7 TBX6 MAPT SEC11A DDHD2 PPP1R13B ASTN2 ARL3 SREBF1 MRPS30 FHL3 HSPD1 RAB5C CAPZB PCDHA2 DCC MAPDA SNX29 NFATC1 B3GAT1 CHRNB4 NDUFS3 MTF1 CLP1 RAD9B TMEM71 GRM3 ATXN2 GFOD2 TLCD3B RTKN2 MEI1 HSPA9 ANKRD63 CABP7 CTLA4 COA8 ATP6V0D1 ITSN1 SPATS2L YJEFN3 TCF7 H2BC5 KLRB1 NSD3 PHF5A H4C8 TEF KMT2E ARHGAP1 ANXA9 PCLO TYR PHETA1 NRDC ELOVL1 H2AC12 PRMT1 EGR1
